Gene lists read by software from the paper's tables and supplementary files (Rummagene). Names were converted to human gene symbols, whatever the organism studied; row order is not kept.

Genes (1860): A2M, AANAT, ABCA1, ABCB1, ABCB11, ABCB4, ABCC2, ABLIM3, ABR, ABRA, ABRAXAS1, ACAN, ACE2, ACHE, ACKR1, ACLY, ACP3, ACR, ACTA1, ACTA2, ACTB, ACTC1, ACTG1, ACTG2, ACTL7A, ACTN1, ACTN2, ACTN3, ACTN4, ACTR10, ACTR1A, ACTR1B, ADA, ADAM17, ADAM19, ADAM2, ADAM23, ADAM28, ADAM9, ADAMTS1, ADAMTS13, ADAMTS4, ADAMTS5, ADCY3, ADCY6, ADD1, ADD2, ADD3, ADGRA3, ADGRB1, ADGRB2, ADGRL1, ADGRL2, ADI1, ADORA1, ADORA2A, ADORA2B, ADRA1A, ADRA1B, ADRA1D, ADRB1, ADSS2, AFAP1, AFF1, AFP, AGA, AGAP2, AGER, AGR3, AGRP, AGT, AHCYL1, AHSG, AK1, AK2, AKAP1, AKAP10, AKAP11, AKAP14, AKAP4, AKAP5, AKAP6, AKAP7, AKAP9, AKR7A2, AKR7A3, ALB, ALDOA, ALG10B, ALG2, ALOX12B, ALOX5, ALOX5AP, ALPG, ALPP, AMBP, AMOT, AMPD1, AMY1A, ANG, ANGPTL3, ANK1, ANK2, ANKRD1, ANKRD2, ANKRD23, ANKRD44, ANKS1A, ANKS1B, ANOS1, ANTXR2, ANXA11, ANXA2, ANXA5, ANXA6, ANXA7, AOX1, AP3M1, AP4M1, APBA1, APBA2, APBA3, APBB1, APBB3, APC, APCS, API5, APLP2, APOA1, APOA2, APOA4, APOB, APOBEC3C, APOC1, APOD, APOE, APOF, APOH, APOL1, APP, ARFGEF1, ARFGEF2, ARG1, ARG2, ARHGAP24, ARHGEF11, ARHGEF12, ARHGEF4, ARL6, ARL6IP1, ARL6IP4, ARL6IP5, ARL6IP6, ARSA, ART1, ASCL2, ASGR1, ASGR2, ASIC1, ASIC2, ASIC3, ASIP, ASPH, ATL2, ATOX1, ATP1A1, ATP1B1, ATP2A1, ATP2A2, ATP2B1, ATP2B2, ATP2B4, ATP5F1B, ATP6AP1, ATP6AP2, ATP6V0A4, ATP6V0C, ATP6V1A, ATP6V1B1, ATP7A, ATP7B, ATPAF1, ATPAF2, ATRNL1, ATXN7L2, ATXN7L3, AUP1, AZGP1, AZU1, B4GALT1, BAAT, BACE1, BACE2, BAIAP2, BAIAP3, BANK1, BCAM, BCAN, BCAS1, BCHE, BDNF, BGLAP, BGN, BMP1, BMP3, BPI, BRI3, BSPRY, BTBD3, C1QA, C1QB, C1QC, C1R, C1RL, C1S, C2, C2CD2L, C3, C3AR1, C4A, C4B, C4BPA, C4BPB, C5, C5AR1, C5AR2, C6, C7, C8A, C8B, C8G, C9, CA2, CA4, CACNA1S, CACNB2, CACNG2, CACNG3, CACYBP, CADM1, CADPS2, CALB1, CALB2, CALD1, CALM1, CALM2, CALM3, CALML3, CALR, CALU, CALY, CAMK1, CAMK2A, CAMK2B, CAMK2D, CAMK2G, CAMK2N1, CAMK2N2, CAMKK2, CAMP, CANX, CAP1, CAP2, CAPN3, CAPZA1, CAPZA2, CAPZA3, CASK, CASKIN1, CASQ2, CASR, CAV3, CCDC141, CCDC22, CCIN, CCK, CCKAR, CCKBR, CCL1, CCL11, CCL13, CCL14, CCL15, CCL16, CCL17, CCL19, CCL2, CCL20, CCL21, CCL22, CCL23, CCL24, CCL25, CCL26, CCL27, CCL28, CCL3, CCL3L1, CCL3L3, CCL4, CCL5, CCL7, CCL8, CCN1, CCN2, CCN4, CCN5, CCR1, CCR10, CCR2, CCR3, CCR4, CCR5, CCR7, CCR8, CCR9, CCT4, CCT8, CD14, CD151, CD163, CD1D, CD209, CD36, CD4, CD44, CD46, CD47, CD55, CD63, CD7, CD74, CD81, CD82, CD9, CD93, CDC42BPA, CDCP1, CDHR2, CDK5, CDK5R1, CDK5R2, CDK5RAP1, CEL, CELA1, CELSR1, CEP162, CEP192, CEP57, CERS2, CETN1, CFAP52, CFB, CFH, CFHR1, CFHR3, CFHR4, CFHR5, CFI, CFL1, CFL2, CFP, CFTR, CGN, CHAD, CHAT, CHGA, CHRD, CHRNA7, CHRNB1, CINP, CIT, CKAP4, CLASP2, CLCN3, CLDN1, CLDN11, CLDN16, CLDN2, CLDN3, CLDN4, CLDN5, CLDN6, CLDN8, CLEC3B, CLEC4M, CLGN, CLIC4, CLIC5, CLIC6, CLIP1, CLIP2, CLSTN3, CLU, CMKLR1, CMKLR2, CMPK1, CNGA2, CNKSR2, CNKSR3, CNMD, CNN1, CNN2, CNTN1, CNTN2, CNTNAP2, CNTNAP3, CNTNAP4, COL10A1, COL13A1, COL14A1, COL18A1, COL1A1, COL1A2, COL25A1, COL2A1, COL3A1, COL4A1, COL4A2, COL4A3, COL4A4, COL4A5, COL4A6, COL5A1, COL5A2, COL5A3, COL6A1, COL6A3, COL7A1, COL9A1, COL9A3, COLQ, COMP, CORO1A, CORO1B, CORO2B, COTL1, CP, CPAMD8, CPB2, CPE, CPEB1, CPN1, CPN2, CPNE1, CPNE2, CPNE4, CR1, CR2, CRB3, CRIPT, CRP, CSF3, CSPG5, CSRNP2, CSRP1, CSRP3, CST3, CST5, CST7, CSTA, CSTB, CTAG1B, CTRB1, CTRC, CTRL, CTSB, CTSC, CTSD, CTSE, CTSF, CTSG, CTSH, CTSK, CTSL, CTSS, CUBN, CXCL1, CXCL10, CXCL11, CXCL12, CXCL13, CXCL5, CXCL8, CXCL9, CXCR3, CXCR5, DAB1, DAB2IP, DAG1, DCAF1, DCN, DCTN4, DCX, DDR2, DDX3Y, DEFA1, DEFA3, DEFA5, DERL2, DERL3, DES, DGKD, DGKH, DGKZ, DHDDS, DHFR, DIAPH1, DISC1, DISP3, DLG1, DLG2, DLG3, DLG4, DLGAP1, DLGAP2, DLGAP3, DLGAP4, DLL1, DLL4, DLX3, DMBT1, DMD, DMP1, DMTN, DNAI1, DNAJC1, DNAJC10, DNAJC5, DNASE1, DNM3, DOK7, DPP4, DPP6, DPT, DPYS, DPYSL2, DPYSL3, DPYSL4, DPYSL5, DRD1, DRD2, DRD3, DRP2, DSCAML1, DSTN, DTNA, DTX1, DTX3, DYNC1H1, DYNC1LI2, DYNLL1, DYSF, ECM1, EDEM1, EDIL3, ELANE, ELN, EMCN, EML1, EMP3, ENAH, ENGASE, ENO1, ENPEP, ENTPD1, ENTPD5, EPB41, EPB41L1, EPB41L2, EPB42, ERI3, ERMAP, ERO1A, ERO1B, ERP27, ERP29, ERP44, ESM1, ESPN, EXOC1, EXOC4, EXOC5, EXOC6B, EZR, F10, F11, F11R, F12, F13A1, F13B, F2, F2R, F2RL1, F2RL2, F2RL3, F3, F5, F7, F8, F9, FABP5, FANCB, FAP, FAT1, FBLN1, FBLN2, FBN1, FBN2, FBXL2, FBXO2, FBXO21, FCER2, FCN1, FCN2, FDFT1, FGA, FGB, FGD4, FGF10, FGF2, FGF7, FGFBP1, FGFRL1, FGG, FHL2, FHOD1, FKBP1A, FKBP1B, FKBP2, FLG, FLNA, FLNC, FN1, FNDC5, FOXE1, FPR2, FRYL, FSCN1, FSIP1, FSIP2, FURIN, FUT4, FXN, FXYD1, FXYD2, FXYD7, FYTTD1, FZD3, FZD4, FZD7, GABRA4, GABRB1, GABRB2, GABRB3, GABRR1, GABRR2, GAL3ST1, GALNT10, GALNT12, GALNT14, GALNT4, GALNT6, GAN, GAP43, GAS7, GAST, GBA1, GC, GCG, GCGR, GCK, GCKR, GCNT1, GDA, GFAP, GFPT1, GGCX, GGT7, GGTLC1, GHRH, GHRHR, GHRL, GIPC1, GIPC3, GJA1, GJA3, GJA5, GJA8, GJB1, GJB2, GJB3, GJB6, GJC1, GLG1, GLIPR2, GLP1R, GLP2R, GLRB, GLS, GLS2, GM2A, GNGT2, GNRH1, GNRHR, GOPC, GP1BA, GP1BB, GP5, GP9, GPC1, GPC4, GPD2, GPHN, GPI, GPLD1, GPM6A, GRIA1, GRIA2, GRIA3, GRIA4, GRID1, GRID2, GRIK1, GRIK2, GRIK3, GRIK4, GRIK5, GRIN1, GRIN2A, GRIN2B, GRIN2C, GRIN2D, GRIN3A, GRIN3B, GRIP2, GRIPAP1, GRM1, GRM3, GRM5, GRM7, GRP, GRPR, GSN, GTPBP1, GUCA2A, GUCY1A2, GUCY2C, GULP1, GYPB, GYPC, H1-2, H2BC11, HABP2, HADHB, HAGH, HAPLN1, HAX1, HBA1, HBEGF, HDHD5, HEXA, HEXB, HFE, HGF, HGFAC, HIPK3, HK3, HLA-DMA, HLA-DMB, HLA-DOA, HLA-DOB, HLA-DPA1, HLA-DPB1, HLA-DQA2, HLA-DQB1, HLA-DRA, HLA-DRB1, HLA-DRB3, HLA-DRB4, HLA-DRB5, HMBS, HMGCR, HMGN2, HMMR, HNRNPAB, HOMER1, HOMER2, HOMER3, HP, HPGDS, HPN, HPR, HPS5, HPS6, HRC, HRG, HSD17B10, HSP90B1, HSPA5, HSPG2, HSPH1, HTN3, HTR2C, HTR3A, HTRA1, IAPP, ICAM1, ICAM2, ICAM3, ICAM4, ICAM5, IDE, IFITM1, IFNG, IFNGR2, IFT38, IFT54, IGF1, IGF2, IGFALS, IGFBP1, IGFBP2, IGFBP3, IGFBP4, IGFBP5, IGFBP6, IGFBP7, IGLL1, IGSF5, IGSF8, IL16, IL1RAPL1, IL32, IMPA1, INA, INO80B, INPP5K, INS, IQCB1, IQGAP1, IRAG1, ISG20L2, ITGA1, ITGA10, ITGA11, ITGA2, ITGA2B, ITGA3, ITGA4, ITGA5, ITGA6, ITGA7, ITGA8, ITGA9, ITGAD, ITGAL, ITGAM, ITGAV, ITGAX, ITGB1, ITGB1BP1, ITGB2, ITGB3, ITGB5, ITGB6, ITGB7, ITGB8, ITIH3, ITIH4, ITLN1, ITM2B, ITM2C, ITPKA, ITPKB, ITPR1, ITPR2, ITPR3, ITPRIP, JAG1, JAG2, JAM2, JAM3, JCHAIN, JMJD7-PLA2G4B, JPH2, KANK1, KCNA1, KCNA2, KCNA3, KCNA4, KCNA5, KCNAB1, KCNAB2, KCND1, KCND2, KCND3, KCNE1, KCNE2, KCNE4, KCNH2, KCNIP1, KCNIP2, KCNIP4, KCNJ1, KCNJ10, KCNJ12, KCNJ15, KCNJ16, KCNJ2, KCNJ4, KCNN2, KCNN4, KCNQ1, KCNQ2, KCNQ3, KCNQ4, KCNQ5, KCTD15, KIF13B, KIF14, KIF18A, KIF1B, KISS1, KISS1R, KLHL17, KLK1, KLK13, KLK2, KLK3, KLK4, KLK5, KLK6, KLKB1, KNG1, KPNA4, KPTN, KRIT1, KY, L1CAM, LACRT, LAMA1, LAMA2, LAMA3, LAMA5, LAMB1, LAMB3, LAMC1, LAMC2, LANCL1, LASP1, LATS1, LBP, LCAT, LCN1, LCN2, LCT, LDB3, LDHD, LDLR, LEP, LFNG, LGALS1, LGALS13, LGALS2, LGALS3, LGALS3BP, LGALS8, LGTN, LIM2, LIMA1, LIMK1, LIMK2, LIMS2, LIN7A, LIN7B, LIN7C, LIPC, LMAN1, LMBR1L, LMNA, LMNB1, LMNB2, LMOD1, LMTK2, LNX2, LOX, LOXL1, LOXL4, LPA, LPAR1, LPAR2, LPP, LRFN1, LRG1, LRP1, LRP10, LRP1B, LRP2, LRP2BP, LRP4, LRP8, LRPAP1, LRRC4C, LRRC7, LSAMP, LTBP1, LTBP3, LTF, LUM, LYPD3, LYPLA1, LYZ, MACF1, MACROD1, MADCAM1, MAEA, MAG, MAGI1, MAGI2, MAGI3, MAML1, MAML2, MAML3, MAP1A, MAP1B, MAP2, MAPRE2, MARCHF4, MARCHF5, MARCKS, MAS1, MASP1, MASP2, MAST1, MAST2, MAST3, MATN1, MATN2, MATN3, MATN4, MBL2, MBTPS1, MC1R, MC2R, MC3R, MC4R, MC5R, MCFD2, MCHR1, MCHR2, ME2, MELTF, MEP1A, MEP1B, MFAP2, MFAP4, MFAP5, MFN2, MFNG, MGMT, MGST3, MIA, MIB2, MINK1, MINPP1, MIP, MLN, MLNR, MMP1, MMP10, MMP11, MMP12, MMP13, MMP14, MMP15, MMP16, MMP17, MMP19, MMP2, MMP20, MMP24, MMP25, MMP26, MMP3, MMP7, MMP8, MMP9, MMRN1, MOG, MPDU1, MPDZ, MPHOSPH8, MPHOSPH9, MPO, MPP2, MPP4, MPRIP, MRPS34, MSLN, MSN, MST1, MT-ND1, MT1F, MT1G, MT1H, MT2A, MTMR4, MTR, MTTP, MUC13, MUC16, MUC2, MUC7, MUSK, MX1, MYBPC1, MYBPC3, MYCBP, MYCBPAP, MYF6, MYH10, MYH2, MYH4, MYH9, MYL1, MYL12A, MYL2, MYL9, MYLK, MYO10, MYO16, MYO18A, MYO18B, MYO1A, MYO1E, MYO1G, MYO6, MYO7A, MYO9B, MYOC, MYOM1, MYOM2, MYOT, MYOZ1, MYOZ2, MYOZ3, MYPN, NANOS1, NARF, NAXE, NBEA, NCALD, NCAM1, NCAM2, NCAN, NCS1, NDEL1, NDUFS6, NEB, NEBL, NECAB3, NES, NET1, NEUROD1, NEXN, NF1, NF2, NFASC, NGF, NHERF1, NHERF2, NHERF4, NID1, NID2, NISCH, NKD2, NLGN1, NLGN2, NLGN3, NLGN4X, NLN, NOM1, NOS1, NOTCH1, NOTCH2, NOTCH3, NOTCH4, NPC2, NPFF, NPFFR1, NPFFR2, NPNT, NPY, NPY1R, NPY2R, NPY5R, NR6A1, NRAP, NRCAM, NRDC, NRGN, NRK, NRP1, NRP2, NRSN1, NRXN1, NRXN2, NRXN3, NT5E, NTNG1, NTS, NTSR1, NTSR2, NUMA1, NUMB, NUMBL, NXPH1, NXPH2, NXPH3, OBSCN, OCLN, OGA, OLFM3, OLFM4, OPCML, OPTC, ORAI1, ORM1, OSGEP, OSM, P2RX7, P2RY1, P2RY2, P4HA2, P4HA3, P4HB, PACS2, PAFAH1B1, PAFAH1B2, PALLD, PALM2AKAP2, PALS1, PAM, PANX1, PARP14, PATJ, PBRM1, PCDH18, PCDH7, PCDHA6, PCMT1, PCNT, PCOLCE, PCP4, PCSK1, PCSK1N, PCSK2, PCSK4, PCSK5, PCSK6, PCSK9, PCYT1B, PDAP1, PDC, PDCD6, PDE1A, PDE4B, PDE4D, PDE4DIP, PDE5A, PDGFA, PDGFB, PDIA2, PDIA3, PDIA4, PDIK1L, PDILT, PDLIM1, PDLIM3, PDLIM5, PDYN, PDZD11, PDZK1, PEF1, PEG10, PEG3, PF4, PFDN2, PFDN4, PFKM, PFKP, PGF, PGM1, PGM5, PGS1, PHACTR1, PHACTR4, PHKA1, PHKG1, PHKG2, PHLDB2, PI3, PI4K2A, PI4K2B, PI4KA, PICK1, PIP, PITPNM2, PKD2, PKD2L1, PKIA, PKIB, PKIG, PKLR, PLA1A, PLA2G10, PLA2G1B, PLA2G2A, PLA2R1, PLAA, PLAAT4, PLAT, PLAU, PLAUR, PLCB3, PLCD1, PLCL2, PLEC, PLEKHM2, PLG, PLN, PLP1, PLPP1, PLTP, PLXDC1, PLXNB2, PLXNB3, PLXND1, PMCH, PODXL, PODXL2, POFUT1, POMC, PON1, PPEF1, PPEF2, PPIC, PPP1CA, PPP1CB, PPP1R10, PPP1R11, PPP1R12A, PPP1R12B, PPP1R12C, PPP1R15B, PPP1R18, PPP1R1B, PPP1R2, PPP1R2C, PPP1R3B, PPP1R9A, PPP1R9B, PPY, PRAF2, PRB4, PRCP, PRDM16, PRELP, PREP, PRF1, PRIMA1, PRKACA, PRKACB, PRKAR1A, PRKAR1B, PRKAR2A, PRKAR2B, PRKCA, PRKCB, PRKCE, PRKCG, PRKD2, PRKG1, PRKG2, PRKN, PRKX, PRLH, PRLHR, PRND, PRNP, PROC, PROCR, PROS1, PROZ, PRPF40B, PRSS1, PRSS2, PRSS3, PRTN3, PRX, PSAP, PTEN, PTGFRN, PTOV1, PTPRG, PTPRN, PTPRO, PTPRT, PTS, PTX3, PUM3, PYGB, PYY, PZP, RAB8B, RALA, RALB, RALGPS1, RANBP9, RAPGEF3, RAPSN, RASGRP1, RASSF9, RAVER1, RBP3, RBP4, RCAN3, RDH5, RDX, RECK, REG1A, REG3A, RELN, REN, RENBP, RFLNA, RGL4, RGR, RGS2, RGS3, RHAG, RHBDF1, RHOC, RIPK4, RLBP1, RNASE1, RNF128, RNH1, ROBO4, ROCK1, RP1, RPE65, RPS18, RPS19, RPS19BP1, RPS21, RPSA, RRAD, RREB1, RSBN1, RTKN, RYR1, RYR2, RYR3, S100A1, S100A10, S100A11, S100A12, S100A2, S100A4, S100A6, S100A7, S100B, S100P, S100Z, SAA1, SAA2, SAA4, SCARB1, SCARB2, SCARF1, SCARF2, SCG3, SCG5, SCGB1A1, SCHIP1, SCIN, SCLT1, SCN10A, SCN3A, SCN3B, SCN4A, SCN5A, SCRIB, SCT, SCTR, SCYL3, SDC1, SDC2, SDCBP, SDHB, SEC14L1, SEC61A1, SEC61A2, SEC61B, SEC62, SEC63, SECTM1, SELE, SELL, SELP, SELPLG, SEMA3A, SEMA3B, SEMA3C, SEMA3F, SEMA4A, SEMA4B, SEMA4C, SEMA4G, SEMG1, SEMG2, SERP1, SERPINA1, SERPINA10, SERPINA3, SERPINA4, SERPINA5, SERPINB1, SERPINB12, SERPINB13, SERPINB2, SERPINB3, SERPINB4, SERPINB6, SERPINB8, SERPINC1, SERPIND1, SERPINE1, SERPINE2, SERPINF1, SERPINF2, SERPING1, SERPINI1, SFTPA1, SFTPA2, SFTPB, SFTPD, SGCA, SGCB, SGCD, SGCG, SGCZ, SGSM3, SHANK1, SHANK2, SHANK3, SHARPIN, SHBG, SHPRH, SHROOM3, SI, SIAH1, SIAH2, SIGLEC1, SIGLEC10, SIGLEC6, SIGMAR1, SIL1, SIM2, SIPA1L1, SLC12A3, SLC15A1, SLC15A2, SLC17A1, SLC1A1, SLC22A1, SLC22A11, SLC22A12, SLC22A3, SLC22A4, SLC22A5, SLC22A9, SLC25A34, SLC26A3, SLC26A6, SLC2A1, SLC2A2, SLC34A1, SLC35G2, SLC37A1, SLC39A1, SLC39A2, SLC3A1, SLC3A2, SLC4A1, SLC4A1AP, SLC4A2, SLC4A3, SLC4A4, SLC4A7, SLC4A8, SLC50A1, SLC6A12, SLC6A3, SLC6A9, SLC7A10, SLC7A11, SLC7A5, SLC7A7, SLC7A8, SLC9A3, SLC9A6, SLCO1A2, SLCO1C1, SLCO3A1, SLN, SLPI, SMTN, SNTA1, SNTB1, SNTB2, SNTG1, SNTG2, SNX17, SNX19, SNX27, SORCS1, SORCS3, SORD, SORT1, SOX4, SPAG1, SPARC, SPARCL1, SPC25, SPINK1, SPINK5, SPINK7, SPINT1, SPINT2, SPN, SPOCK1, SPOCK2, SPOCK3, SPON1, SPP1, SPR, SPRED1, SPRR1A, SPTA1, SPTAN1, SPTB, SPTBN1, SPTBN2, SPTLC1, SPTLC2, SRGN, SRI, SRPX2, SSH1, SSH2, SSH3, SSPN, SSX2IP, SSX3, ST13, ST14, ST8SIA2, ST8SIA3, ST8SIA4, STARD13, STOM, STOML3, SUGT1, SURF2, SV2A, SVIL, SYNC, SYNE1, SYNE2, SYNGAP1, SYNM, SYNPO, SYP, SYT13, SYT6, SYT9, SYTL2, TAGLN, TAMALIN, TANC1, TANGO6, TAOK2, TAX1BP3, TBC1D10A, TBCB, TBR1, TBX4, TCAP, TENT5A, TES, TESK2, TF, TFPI, TFPI2, TFR2, TFRC, TG, TGFA, TGFB1, TGFBI, TGM1, TGM2, TGOLN2, THBD, THBS1, THBS2, THBS3, THY1, TIAM1, TIMM22, TIMP1, TIMP2, TIMP3, TIMP4, TJAP1, TJP1, TJP2, TJP3, TKT, TLCD3A, TLL1, TLN1, TM2D1, TMCC2, TMEM132A, TMEM43, TMEM8B, TMOD1, TMOD2, TMPRSS15, TMPRSS6, TMSB10, TMSB4X, TNC, TNF, TNFAIP1, TNFAIP6, TNFRSF11B, TNFSF11, TNFSF8, TNNC1, TNNC2, TNNI1, TNNI2, TNNI3, TNNI3K, TNNT1, TNNT2, TNR, TNS2, TNXB, TOR1AIP1, TPBG, TPM1, TPM2, TPM3, TPST1, TPST2, TPX2, TRAK2, TRAPPC4, TRDN, TRHDE, TRPC1, TRPC3, TRPC4, TRPC5, TRPC6, TRPC7, TRPM2, TRPV1, TRPV2, TRPV5, TRPV6, TSPAN3, TSPAN4, TSPAN7, TSSC4, TST, TTBK1, TTK, TTN, TUBA3C, TUBA4A, TUBA4B, TUBA8, TUBB, TUBB1, TUBGCP2, TUBGCP3, TUFM, TUSC3, TWSG1, TYR, TYRP1, UBA1, UBE2M, UBE2O, UBN1, UCHL3, UHMK1, UIMC1, UMOD, URB2, USH2A, USP6, USP6NL, UTRN, VAC14, VASP, VCAM1, VCAN, VCL, VEGFA, VEGFB, VEZT, VLDLR, VNN2, VPREB1, VPREB3, VSIG4, VTN, VWA1, VWF, WDR12, WDR74, WHRN, WNK4, XCL1, XCL2, XCR1, XIRP1, XPO6, YARS1, YIF1A, YIPF5, ZC3H7A, ZDHHC23, ZFP36L1, ZFTRAF1, ZNF239, ZNF354A, ZP2, ZP3, ZP4, ZPBP, ZYX
Column: pone.0078919.s003.xlsx-modules_1_dataset-Unnamed_31

Genes (236): ABCA4, ACAA2, ACOX1, ADCK1, ADCY8, AHSA1, ALAS2, ALS2CL, APPL2, ARF3, ARF4, ARFIP1, ARL1, ATP5MG, BLZF1, BSG, C1QTNF5, CCDC6, CCNG1, CCNG2, CENPT, CEP43, CHM, CHML, CLCN7, CNGB1, COQ8A, DAGLB, DBI, DHX29, DHX38, DMXL2, DNAJB9, DYNC1LI1, ECHDC2, EEA1, EEF2, EHBP1, EHD1, EHD2, EHD3, EHHADH, ERC1, ERVW-1, ESYT2, EXPH5, FAR1, FKBP10, FLII, GAD1, GAD2, GARIN6, GCH1, GCHFR, GDI1, GDI2, GOLGA1, GOLGA2, GOLGA4, GOLGA5, GORASP2, GPRASP3, H2AZ1, HAAO, HADH, IDH2, IER3, IGBP1, IPO9, ISYNA1, KCTD5, KIF20A, KLHL41, KYAT3, LCMT1, LRRC59, LRRFIP1, LRRFIP2, MAGEC1, MFRP, MICAL2, MICAL3, MID1, MID1IP1, MLPH, MRPL19, MRPS26, MT-CO2, MVP, MYO5A, MYO5B, MYRIP, NIPSNAP1, NQO2, NRAP, NXN, OCRL, OPTN, P3H1, PACS1, PARP4, PIGR, PIKFYVE, PISD, PMM1, PPCDC, PPP2CA, PPP2CB, PPP2R1A, PPP2R1B, PPP2R2A, PPP2R3B, PPP2R5B, PPP2R5C, PPP2R5D, PPP2R5E, PPP4C, PPP4R1, PPP4R2, PPP4R3B, PPP4R4, PPP6C, PRDX1, PRDX2, PRDX4, PRPH, PRPH2, PSMD7, PTP4A2, PTPA, RAB11A, RAB11B, RAB11FIP1, RAB11FIP2, RAB11FIP3, RAB11FIP4, RAB11FIP5, RAB14, RAB15, RAB18, RAB1A, RAB1B, RAB22A, RAB26, RAB27A, RAB27B, RAB2A, RAB32, RAB37, RAB3A, RAB3B, RAB3C, RAB3D, RAB3IL1, RAB3IP, RAB4A, RAB4B, RAB5A, RAB5B, RAB5C, RAB6A, RAB7A, RAB8A, RAB9A, RABAC1, RABEPK, RABGAP1, RABGGTA, RABGGTB, RABIF, RAPGEF4, RBSN, RFK, RILP, RIMS1, RIMS2, RIN2, RIN3, RLF, RNF115, RO60, ROCK2, ROM1, RPH3A, RPH3AL, RPL10A, RPL28, RPL7, RUSC2, SCN2A, SCOC, SCP2, SEC13, SEC16B, SEC31A, SESN1, SESN2, SGO1, SGO2, SLC16A1, SLC16A3, SLC16A8, SLC1A4, SLC1A5, SLC2A4, SLC6A2, SNX15, SRFBP1, SRPRA, SSR2, SSX2, STRN, STRN3, SUCLA2, SYT5, SYTL2, SYTL3, SYTL4, SYTL5, TBC1D17, TBC1D3C, TM9SF2, TMEM9, TOM1, TRIM2, TRIM21, TRIM3, TSPO, TSPOAP1, UNC13D, VCX, WDR44, ZFYVE16, ZNF593, ZNF594, ZNF7
Column: pone.0078919.s003.xlsx-modules_1_dataset-Unnamed_32

Genes (17): ACACA, ACACB, AGL, KCNN4, NDUFA7, NHLRC1, PRKAA1, PRKAA2, PRKAB1, PRKAB2, PRKAG1, PRKAG2, PRKAG3, RRM1, RRM2, RRM2B, STARD9
Column: pone.0078919.s003.xlsx-modules_1_dataset-Drug_Targets

Genes (290): ABHD16A, ABHD5, ADPRS, AFTPH, AGA, ANKRD6, AP1AR, AP1B1, AP1G1, AP1G2, AP1M2, AP1S1, AP1S2, AP3B1, AP3B2, AP3D1, AP3M1, AP3S1, AP3S2, AP4B1, AP4E1, APEH, APH1A, APH1B, ARCN1, ARF1, ARF3, ARF5, ARF6, ARFGAP1, ARFIP1, ARFIP2, ARFRP1, ARHGEF9, ARL6IP1, ARMCX3, ASAP3, ATG10, ATG12, ATG16L1, ATG3, ATG4A, ATG4B, ATG5, ATG7, ATP5MC3, ATP6V0A2, ATP6V0C, AXIN2, BCL2L13, BLMH, BLOC1S1, BLOC1S2, BLOC1S3, BLOC1S4, BLOC1S5, BMAL2, BUB1, CAMSAP3, CCDC88B, CCDC91, CCNG1, CCNG2, CD177, CDA, CDX4, CHRM3, CIB1, CLCN7, CLINT1, CLOCK, CLTA, CLTB, CLTC, CLTCL1, CNKSR3, CNPY2, COPA, COPB1, COPB2, COPE, COPG1, COPG2, COPZ1, COPZ2, CRY1, CRY2, CSNK1D, CSNK1E, CSNK1G1, CSNK1G2, CSNK1G3, CYTH1, CYTH2, CYTH3, CYTIP, DBN1, DCTN3, DEK, DLL1, DLL4, DNAJC6, DNER, DOCK3, DTX1, DTX3, ENO3, FAM178B, FBLIM1, FBXW7, FDFT1, FERMT2, FLNB, FRMD4B, GABARAP, GABARAPL2, GABRG1, GABRG3, GAK, GATD1, GDPD2, GGA1, GGA2, GGA3, GLRB, GPC1, GPHN, GPRC5C, HELZ, HEXD, HIP1, HIP1R, HM13, HOXA11, HOXA2, HOXA5, HOXA9, HOXB1, HOXB13, HOXB8, HOXC13, HOXD10, HOXD11, HOXD4, HOXD9, HUNK, ICAM5, IFI6, IFT57, IGF2R, INPP5K, IPCEF1, JAG1, JAG2, KBTBD7, KCNIP3, KCNIP4, KDELR1, KIF13A, LAPTM4A, LFNG, LRP3, LRSAM1, LTA4H, M6PR, MAML1, MAML2, MAML3, MAP1LC3B, MEIS1, MEIS2, METTL2B, MFNG, MGAT4B, MIB1, MLX, MLXIP, MLXIPL, MPC1, MRPL28, MT-CO2, MT-ND3, MT-ND4, MTAP, MTCH1, MXD4, MYL12B, MYLIP, NBR1, NCAPD3, NCSTN, NIPBL, NOTCH1, NOTCH2, NOTCH3, NOTCH4, ODF2L, PACS1, PBX1, PBX2, PBX3, PDZD2, PER1, PER2, PER3, PGAM1, PGS1, PHF23, PHIP, PICALM, PIP5K1A, PIP5K1B, PIP5K1C, PIP5KL1, PIPOX, PKNOX1, PKNOX2, PKP4, PLEKHA8, PLIN1, PLIN2, PLIN3, PLK2, PNKD, POFUT1, PPP1R14A, PRKD2, PRSS23, PSEN1, PSEN2, PSENEN, PTGS2, PTPA, RAB33B, RABEP1, RABGEF1, RBP3, RECQL4, RFLNA, RILPL2, ROBO1, ROBO2, RPL29, RPL4, RPL6, SACM1L, SCARB2, SCYL2, SEL1L3, SHPRH, SLC25A11, SLC30A3, SLIT1, SLIT2, SLIT3, SMYD3, SNX5, SORL1, SORT1, SPAG7, SRGAP2, STMN4, SUMF2, SYNRG, TCP10L, TFAP2A, TGOLN2, TIMELESS, TIPIN, TLN2, TLX1, TLX3, TMED10, TMED2, TMEM147, TMEM222, TMEM43, TMEM62, TRAPPC4, TUBB3, UBA5, ULK1, WDR12, WDR97, YME1L1, ZDHHC7, ZIK1, ZNF287, ZNF598, ZNF709
Column: pone.0078919.s003.xlsx-modules_1_dataset-OMIM

Genes (382): ACE, ACE2, ACP6, ACY1, ADCY1, ADCY10, ADCY2, ADCY5, ADCY6, ADCYAP1, ADCYAP1R1, ADM, ADRA2A, ADRA2B, ADRA2C, ADRB2, ADRB3, AGT, AGTR1, AGTR2, AGTRAP, AKAP12, AMH, ANKS1B, ARHGEF1, ARHGEF18, ARR3, ARRB1, ARRB2, ATP1B2, ATP6AP2, ATXN10, AVP, AVPR1A, AVPR1B, AVPR2, BDKRB1, BDKRB2, BDNF, BTAF1, C5AR1, CABP2, CACNA1B, CACNA1H, CADPS2, CALCA, CALCR, CALCRL, CAPN2, CAPNS1, CAPNS2, CCK, CCKAR, CCKBR, CD200, CD200R1, CGA, CGB5, CHORDC1, CHRM1, CHRM2, CHRNA7, CHST9, CLCN7, CLIC6, CMA1, CNR1, CNR2, COL25A1, CORT, CPE, CRCP, CRH, CRHBP, CRHR1, CRHR2, CXCL1, CXCL2, CXCL3, CXCL5, CXCL6, CXCR1, CXCR2, DACH1, DNAJB4, DNAJC14, DRD2, DRD4, DRD5, ECE1, EDN1, EDN2, EDN3, EDNRA, EDNRB, EIF2B1, ENPEP, EYA1, EYA2, EYA3, EYA4, FFAR1, FFAR2, FGF13, FLG, FPR1, FSHB, FSHR, GABARAPL1, GAL, GALR1, GALR2, GAS2, GAST, GCG, GCGR, GDE1, GHRH, GHRHR, GHRL, GHSR, GLP1R, GLP2R, GLRX2, GNA11, GNA12, GNA13, GNA14, GNA15, GNAI1, GNAI2, GNAI3, GNAO1, GNAQ, GNAS, GNAT1, GNAZ, GNB1, GNB2, GNB3, GNB4, GNB5, GNG10, GNG11, GNG12, GNG13, GNG2, GNG3, GNG4, GNG5, GNG7, GNGT1, GNRH1, GNRHR, GPR151, GPR17, GPR26, GPR50, GPRASP2, GPSM2, GPSM3, GRK1, GRK2, GRK3, GRK4, GRK5, GRK6, GRM2, GRM4, GRM6, GRP, GRPR, GUCA1A, GUCA1B, GUCA2B, GUCY2D, GUCY2F, HACL1, HCRT, HCRTR1, HCRTR2, HNRNPA0, HPCA, HRH2, HRH4, HTR1A, HTR1B, HTR1D, HTR2A, HTR2B, HTR4, HTR6, HTR7, IAPP, IFNL1, IFNL2, IFNL3, IFNLR1, IL10, IL10RA, IL10RB, IL1RAPL1, IL22, IL22RA1, IL22RA2, KCNJ3, KCNJ5, KCNJ6, KCNJ9, KCTD15, KEL, KLHL3, LHB, LHCGR, LPAR3, LRRC59, LRRCC1, LTB4R, MAS1, MBTPS1, MCHR1, MCHR2, MEP1A, MEP1B, MLN, MLNR, MME, MRGPRX2, MRPL28, MRPL4, MTNR1A, MTNR1B, MTUS1, MVD, NAGA, NCS1, NDUFB10, NDUFS7, NGB, NLN, NMT1, NOS3, NOSIP, NOSTRIN, NPFF, NPFFR1, NPFFR2, NPPA, NPPB, NPPC, NPR1, NPR2, NPR3, NPY, NPY1R, NPY2R, NPY5R, NR6A1, NRDC, NTS, NTSR1, NTSR2, NUCB1, OPN1MW, OPN4, OPRD1, OPRK1, OPRL1, OPRM1, OSTM1, OXT, OXTR, P2RY12, PCSK1, PCSK1N, PCSK2, PCSK5, PCSK6, PDCL, PDE6H, PDIA6, PDYN, PGRMC1, PITPNC1, PMCH, PNOC, POLR3H, PON2, PPM1G, PPP5C, PPY, PRCP, PREP, PRICKLE1, PTAFR, PTGDR, PTGIR, PTGS1, PTH, PTH1R, PTH2, PTH2R, PTHLH, PTPRU, PYY, RAMP1, RAMP2, RAMP3, RASA2, RASD1, RCOR2, RCVRN, REN, RENBP, RGS10, RGS11, RGS12, RGS13, RGS14, RGS16, RGS17, RGS18, RGS19, RGS20, RGS4, RGS5, RGS6, RGS7, RGS9, RGS9BP, RHO, RIC8A, RIC8B, RNASE6, RPLP2, RPS19, RPS19BP1, S1PR1, S1PR2, S1PR3, S1PR4, S1PR5, SAG, SCG5, SCN8A, SCT, SIX1, SIX2, SIX4, SIX5, SLC9A5, SNX13, SST, SSTR1, SSTR2, SSTR3, SSTR4, SSTR5, STMN2, TBXA2R, TMEM33, TNS1, TRH, TRHR, TSHB, TSHR, TTC1, TXNDC17, TXNRD1, UCN, UCN2, UCN3, VIP, VIPR1, VIPR2, VPS26B, VPS29, VPS35, XK, ZMYND19, ZNF496, ZNF585B
Column: pone.0078919.s003.xlsx-modules_1_dataset-Unnamed_38

Genes (504): ABHD5, ABR, ACE, ACE2, ACP6, ACY1, ADA, ADCY1, ADCY10, ADCY2, ADCY5, ADCY6, ADCYAP1, ADCYAP1R1, ADM, ADORA1, ADRA1A, ADRA1B, ADRA2A, ADRA2B, ADRA2C, ADRB2, ADRB3, AFTPH, AGA, AGRP, AGT, AGTR1, AGTR2, AGTRAP, AKAP12, AMH, ANKS1B, AP1AR, AP1B1, AP1G1, AP1G2, AP1M2, AP1S1, AP1S2, AP3B1, AP3B2, AP3D1, AP3M1, AP3S1, AP3S2, AP4B1, AP4E1, ARCN1, ARF1, ARF3, ARF5, ARF6, ARFGAP1, ARFIP1, ARFIP2, ARFRP1, ARHGEF1, ARHGEF18, ARMCX3, ARR3, ARRB1, ARRB2, ASAP3, ASIP, ATP1B2, ATP6AP2, ATP6V0A2, ATP6V0C, ATRNL1, ATXN10, AVP, AVPR1A, AVPR1B, AVPR2, BDKRB1, BDKRB2, BDNF, BUB1, C5AR1, CABP2, CACNA1B, CACNA1H, CADPS2, CALCA, CALCR, CALCRL, CALY, CAPN2, CAPNS1, CAPNS2, CCDC91, CCK, CCKAR, CCKBR, CD200, CD200R1, CGA, CGB5, CHORDC1, CHRM1, CHRM2, CHRM3, CHRNA7, CHST9, CLCN7, CLIC6, CLINT1, CLTA, CLTB, CLTC, CMA1, CNR1, CNR2, COL25A1, COPA, COPB1, COPB2, COPE, COPG1, COPG2, COPZ1, COPZ2, CORT, CPE, CRCP, CRH, CRHBP, CRHR1, CRHR2, CXCL1, CXCL2, CXCL3, CXCL5, CXCL6, CXCR1, CXCR2, CYTH1, CYTH2, CYTH3, CYTIP, DACH1, DMWD, DNAJB4, DNAJC14, DNAJC6, DNER, DRD1, DRD2, DRD4, DRD5, DRG1, DRG2, ECE1, EDN1, EDN2, EDN3, EDNRA, EDNRB, EIF2B1, ENPEP, EYA1, EYA2, EYA3, EYA4, FFAR1, FFAR2, FGF10, FGF13, FLG, FPR1, FRMD4B, FSHB, FSHR, GABARAPL1, GAK, GAL, GALR1, GALR2, GAS2, GAST, GCG, GCGR, GDE1, GGA1, GGA2, GGA3, GHRH, GHRHR, GHRL, GHSR, GLP1R, GLP2R, GLRX2, GNA11, GNA12, GNA13, GNA14, GNA15, GNAI1, GNAI2, GNAI3, GNAO1, GNAQ, GNAS, GNAT1, GNAZ, GNB1, GNB2, GNB3, GNB4, GNB5, GNG10, GNG11, GNG12, GNG13, GNG2, GNG3, GNG4, GNG5, GNG7, GNGT1, GNRH1, GNRHR, GPR151, GPR17, GPR26, GPR50, GPRASP2, GPSM2, GPSM3, GRK1, GRK2, GRK3, GRK4, GRK5, GRK6, GRM2, GRM4, GRM6, GRP, GRPR, GUCA1A, GUCA1B, GUCA2B, GUCY2D, GUCY2F, HACL1, HCRT, HCRTR1, HCRTR2, HIP1, HIP1R, HLA-DRB3, HNRNPA0, HPCA, HRH2, HRH4, HTR1A, HTR1B, HTR1D, HTR2A, HTR2B, HTR4, HTR6, HTR7, HUNK, IAPP, IFNL1, IFNL2, IFNL3, IFNLR1, IFT57, IGF2R, IL10, IL10RA, IL10RB, IL1RAPL1, IL22, IL22RA1, IL22RA2, IPCEF1, KCNJ3, KCNJ5, KCNJ6, KCNJ9, KCTD15, KDELR1, KEL, KIF13A, KLHL3, LHB, LHCGR, LPAR3, LRP3, LRRC59, LRRCC1, LTB4R, M6PR, MAS1, MBTPS1, MC1R, MC2R, MC3R, MC4R, MC5R, MCHR1, MCHR2, MEP1A, MEP1B, MLN, MLNR, MME, MRGPRX2, MRPL28, MRPL4, MT-CO3, MTNR1A, MTNR1B, MTUS1, NAGA, NCS1, NDUFB10, NDUFS7, NGB, NIPSNAP1, NLN, NMT1, NOS3, NOSIP, NOSTRIN, NPFF, NPFFR1, NPFFR2, NPPA, NPPB, NPPC, NPR1, NPR2, NPR3, NPY, NPY1R, NPY2R, NPY5R, NR6A1, NRDC, NTS, NTSR1, NTSR2, NUCB1, OPN1MW, OPN4, OPRD1, OPRK1, OPRL1, OPRM1, OSTM1, OXT, OXTR, P2RY12, PACS1, PCSK1, PCSK1N, PCSK2, PCSK5, PCSK6, PDCL, PDE6H, PDIA6, PDYN, PGRMC1, PIP5K1C, PITPNC1, PLCB1, PLEKHA8, PLIN1, PLIN2, PLIN3, PMCH, PNOC, POLR3H, POMC, PON2, PPBP, PPM1G, PPP1R9B, PPP5C, PPY, PRCP, PREP, PRICKLE1, PRKD2, PTAFR, PTGDR, PTGIR, PTGS1, PTH, PTH1R, PTH2, PTH2R, PTHLH, PTPRU, PYY, RAB33B, RABEP1, RABGEF1, RAMP1, RAMP2, RAMP3, RASA2, RASD1, RCOR2, RCVRN, REN, RENBP, RGS10, RGS11, RGS12, RGS13, RGS14, RGS16, RGS17, RGS18, RGS19, RGS2, RGS20, RGS4, RGS5, RGS6, RGS7, RGS9, RGS9BP, RHO, RIC8A, RIC8B, RNASE6, RPLP2, RPS19, RPS19BP1, RWDD1, S1PR1, S1PR2, S1PR3, S1PR4, S1PR5, SACM1L, SAG, SCARB2, SCG5, SCN8A, SCT, SCYL2, SIX1, SIX2, SIX4, SIX5, SLC25A11, SLC30A3, SLC6A3, SLC9A5, SNCA, SNCB, SNX13, SORL1, SORT1, SST, SSTR1, SSTR2, SSTR3, SSTR4, SSTR5, STMN2, SYNRG, TBXA2R, TGOLN2, TLN2, TMED2, TMEM33, TNS1, TOR1A, TOR1AIP2, TOR1B, TRH, TRHR, TSHB, TSHR, TTC1, TXNDC17, TXNRD1, UCN, UCN2, UCN3, VIP, VIPR1, VIPR2, VPS26B, VPS29, VPS35, WDR74, XK, ZMYND19, ZNF496, ZNF585B, ZNF709
Column: pone.0078919.s003.xlsx-modules_1_dataset-Unnamed_39

Paper: PMC3827084 (part 4 of 8)
